Gene lists read by software from the paper's tables and supplementary files (Rummagene). Names were converted to human gene symbols, whatever the organism studied; row order is not kept.

Genes (5): AGTPBP1, AGBL2, TFF2, AGBL1, AGBL3
Column: 40246_2015_Article_29.nxml--Domain
Caption: CCPs, the extracellular domains responsible for its complement regulatory activity (Fig. 5 and Tables **1**)  CD46 mutations associated with aHUS and functional consequencesSPCCP1Between CCP1-2CCP2CCP3CCP4TMCYT-1

Paper: PMC4469999
